Gene lists read by software from the paper's tables and supplementary files (Rummagene). Names were converted to human gene symbols, whatever the organism studied; row order is not kept.

Genes (15): ITPR1, SLC26A7, ABCA6, RPS6KA6, TFPI, ACACB, RMDN1, MPPED2, PID1, MRO, IFT70A, RNF150, SLC4A4, BCL2, PRKCQ
Column: 12967_2020_Article_2327.nxml--Gene_symbol
Caption: > 0.9 and geneTraitSignificance > 0.5 were determined as the hub genes in Table **2**  The list of sixteen hub genes identified in gene expression networkPID1ABCA6TFPIMPPED2RPS6KA6MRORMDN1ACACBSLC4A4TTC30ARNF150BCL2CASC2PRKCQSLC26A7ITPR1

Paper: PMC7161219
